Source: Rummagene, which extracts columns of genes from supplementary tables. Genes are given as human symbols even where the study used another organism, and not in the table's order.

Genes (1259): A2M ABCA1 ABI3 ABRACL ACADVL ACP5 ACSL1 ACSL4 ACTB ACTG1 ACTR2 ACTR3 ADA2 ADAM19 ADAP2 ADAR ADISSP ADRM1 AIF1 AKAP13 AKAP9 AKIRIN2 AKR1A1 AKR1B1 ALCAM ALDH2 ALKBH7 ALOX5 ALOX5AP ANAPC11 ANAPC16 ANKRD11 ANKRD12 ANKRD28 ANKRD44 ANP32B ANXA1 ANXA11 ANXA2 ANXA5 ANXA6 ANXA7 AP1S2 AP2S1 AP3S1 APEX1 APH1A APLP2 APOC1 APOE APOL3 APP APRT AREG ARF4 ARF5 ARF6 ARGLU1 ARHGAP10 ARHGDIB ARID1B ARID4B ARL4C ARL5B ARL6IP1 ARL6IP4 ARL6IP5 ARL8B ARPC1B ARPC2 ARPC3 ARPC4 ARPC5 ARPC5L ARRB2 ASAH1 ASAP1 ASH1L ATF3 ATF4 ATF5 ATG101 ATG3 ATOX1 ATP13A3 ATP1A1 ATP1B3 ATP2B1 ATP5F1A ATP5F1B ATP5F1C ATP5F1D ATP5MC2 ATP5MC3 ATP5ME ATP5MF ATP5MG ATP5MK ATP5PB ATP5PD ATP5PF ATP6AP1 ATP6AP2 ATP6V0B ATP6V0E1 ATP6V1A ATP6V1B2 ATP6V1F ATP6V1G1 ATRX AURKAIP1 AXL B2M B4GALT1 BAG1 BASP1 BATF3 BAZ1A BBLN BBX BCAP31 BCL11A BCL2A1 BHLHE40 BID BIRC2 BIRC3 BLOC1S6 BLVRB BNIP3L BRI3 BRK1 BSG BST2 BTF3 BTG1 BTG2 BUD23 BZW1 C11orf58 C12orf57 C12orf75 C19orf53 C1QA C1QB C1QBP C1QC C1orf162 C1orf21 C1orf54 C5AR1 C9orf78 CADM1 CALHM6 CALM3 CALR CAMK2D CAMLG CANX CAP1 CAPG CAPNS1 CAPZB CARD16 CASP1 CAST CAT CCDC12 CCDC50 CCDC6 CCDC88A CCL19 CCL2 CCL20 CCL22 CCL3 CCL3L1 CCL4 CCL4L2 CCND1 CCND3 CCNI CCNL1 CCR7 CCT2 CCT6A CCT8 CD14 CD163 CD164 CD1C CD1E CD2AP CD300E CD37 CD4 CD40 CD44 CD48 CD52 CD55 CD58 CD59 CD63 CD68 CD69 CD74 CD81 CD83 CD84 CD86 CD9 CD93 CDC37 CDC42 CDC42SE1 CDC42SE2 CDK2AP2 CDKN1A CDV3 CEBPB CEBPD CELF2 CEP350 CERS6 CFD CFL1 CFLAR CHCHD10 CHCHD2 CHD9 CHMP1B CHMP4A CHMP5 CIB1 CIITA CIRBP CKLF CLEC10A CLEC2B CLEC4A CLEC4C CLEC7A CLEC9A CLIC1 CLIC2 CLIC3 CLK1 CLN8 CLNK CLNS1A CLTA CLTB CLTC CLU CMIP CMTM6 CNBP CNN2 CNOT7 CNPY3 COMMD1 COMMD6 COMT COPE CORO1A CORO1C COTL1 COX17 COX4I1 COX5A COX5B COX6A1 COX6C COX7A2 COX7A2L COX7B COX7C COX8A COXFA4 COXFA4L3 CPA3 CPNE3 CPVL CREG1 CREM CRIP1 CRYBG1 CSF1R CSF2RA CSF2RB CSK CSNK1A1 CST3 CST7 CSTA CSTB CTNNB1 CTSA CTSB CTSC CTSD CTSH CTSL CTSS CTSZ CUTA CXCL10 CXCL2 CXCL3 CXCL8 CXCL9 CXCR3 CXCR4 CXXC5 CYB561A3 CYB5R3 CYBA CYBB CYLD CYRIA CYRIB CYTH1 CYTIP DAB2 DAPP1 DBNL DCK DDIT4 DDOST DDT DDX17 DDX18 DDX21 DDX24 DDX3X DDX46 DDX5 DECR1 DEK DENND1B DERL3 DHRS7 DHX36 DNAJA1 DNAJB6 DNAJB9 DNAJC15 DNAJC7 DNASE1L3 DPYSL2 DRAM2 DRAP1 DSTN DUSP1 DUSP2 DUSP4 DUSP5 DYNLRB1 EBI3 EDF1 EEF1A1 EEF1B2 EEF1D EEF2 EFHD2 EGR1 EID1 EIF1 EIF1AX EIF1B EIF3D EIF3E EIF3F EIF3G EIF3H EIF3I EIF3K EIF3L EIF3M EIF4A1 EIF4A2 EIF4A3 EIF4B EIF4EBP1 EIF5A EIF6 ELF1 ELOB ELOVL5 ENO1 ENSA EPSTI1 EREG ERGIC3 ERH ERICH1 ERN1 ERP29 ESD ETFA ETS2 ETV3 EVI2B EVL EZR FAAP20 FABP5 FAM133B FAM53C FAU FBL FBXW5 FCER1A FCER1G FCGR2A FCGR2B FCGR3A FCGRT FCHSD2 FCN1 FERMT3 FGL2 FKBP1A FKBP2 FKBP5 FLNA FMNL1 FN1 FNBP1 FNIP2 FOS FOSB FOSL2 FOXN2 FOXP1 FPR3 FSCN1 FTH1 FTL FUS FUT7 FXYD5 FYB1 FYTTD1 G0S2 G3BP1 G3BP2 GABARAPL2 GADD45B GAPDH GAPT GATA2 GBP1 GBP4 GCA GDI2 GHITM GLIPR1 GLIPR2 GLRX GLS GLUL GMFG GNAI2 GNAQ GNB1 GNB2 GNG5 GPBP1 GPNMB GPR137B GPR157 GPR183 GPR65 GPSM3 GPX4 GRINA GRN GRSF1 GSN GSTK1 GSTO1 GSTP1 GTF3A GUK1 GYPC GZMB H1-10 H2AJ H2AZ1 H3-3A H3-3B H4C3 HAVCR2 HCK HCLS1 HCST HERPUD1 HEXA HEXB HIF1A HIGD1A HIGD2A HINT1 HLA-A HLA-B HLA-C HLA-DMA HLA-DMB HLA-DOB HLA-DPA1 HLA-DPB1 HLA-DQA1 HLA-DQA2 HLA-DQB1 HLA-DRA HLA-DRB1 HLA-DRB5 HLA-E HLA-F HM13 HMGA1 HMGN1 HMGN3 HMOX1 HNMT HNRNPA0 HNRNPA1 HNRNPA2B1 HNRNPD HNRNPDL HNRNPH1 HNRNPK HNRNPU HPGD HPGDS HSBP1 HSD17B11 HSP90AA1 HSP90AB1 HSP90B1 HSPA1A HSPA5 HSPA8 HSPB1 HSPD1 HSPH1 ICAM3 ID2 IDH2 IDH3A IDO1 IER2 IER3 IER5 IFI16 IFI27 IFI27L2 IFI30 IFI44L IFI6 IFITM2 IFITM3 IFNGR1 IFNGR2 IFRD1 IFT25 IGBP1 IGSF6 IKZF1 IL10RA IL13RA1 IL18 IL1B IL2RG IL32 IL33R IL3RA IL4I1 IL6ST IL7R ILF2 INSIG1 INTS6 IRAK3 IRF1 IRF2BP2 IRF4 IRF7 IRF8 IRS2 ISCU ISG15 ISG20 ITGB1 ITGB2 ITM2A ITM2B ITM2C JAK1 JAML JCHAIN JMJD1C JPT1 JTB JUN JUNB JUND KCNK6 KCTD12 KDELR2 KDM2B KDM5A KDM6B KHDRBS1 KIF2A KIT KLF4 KMT2C KPNB1 KRT10 KRTCAP2 KYNU LAD1 LAMP1 LAMP2 LAMP3 LAMP5 LAMTOR1 LAMTOR2 LAMTOR5 LAP3 LAPTM4A LAPTM5 LCP1 LDHA LDHB LDLRAD4 LGALS1 LGALS2 LGALS3 LGALS9 LGMN LILRA4 LILRB4 LIMD2 LIMS1 LIPA LITAF LMNA LMO4 LRRC26 LRRFIP2 LSM4 LSM6 LSM7 LSP1 LST1 LTAP1 LTB LTC4S LUC7L3 LY6E LY75 LY86 LY96 LYN LYRM4 LYST LYZ MACROH2A1 MAFB MAFF MANF MAP1A MAP3K13 MAP3K2 MAP3K8 MAPKAPK2 MARCKS MARCKSL1 MAT2A MBNL1 MBP MCL1 MCTS1 MDH2 MDM4 MED13L MED28 MEF2A MEF2C METAP2 MFSD1 MGLL MGP MGST2 MGST3 MICOS10 MICOS13 MIF MIS18BP1 MMP14 MMP9 MNDA MOB1A MORF4L1 MPEG1 MRPL18 MRPL41 MRPL57 MS4A2 MS4A4A MS4A6A MS4A7 MSL3 MSN MSR1 MT1X MT2A MTDH MTHFD2 MTPN MX1 MXD1 MYADM MYDGF MYH9 MYL12A MYL12B MYL6 MYO1G MZB1 MZT2A N4BP2L1 N4BP2L2 NAAA NABP1 NACA NAMPT NAP1L1 NASP NAV1 NBEAL1 NCF1 NDRG2 NDUFA1 NDUFA12 NDUFA3 NDUFA6 NDUFB2 NDUFB4 NDUFB5 NDUFB7 NDUFS4 NDUFS6 NDUFS8 NDUFV2 NECAP2 NECTIN2 NFE2L2 NFKB1 NFKB2 NFKBIA NFKBID NFKBIZ NIBAN1 NIBAN3 NICOL1 NINJ1 NLRP3 NME3 NMRK1 NOP10 NOP53 NOPCHAP1 NPC2 NPM1 NR3C1 NR4A1 NR4A2 NR4A3 NRP2 NSA2 NSMCE1 NUB1 NUCB2 NUCKS1 NUPR1 OFD1 OGFRL1 OGT OLR1 OSBPL8 OST4 OSTC OSTF1 OTULINL P4HB PABPC1 PAK1 PAPOLA PARK7 PARP14 PARVG PAXX PCBP1 PDE4B PDIA3 PDIA6 PDXK PEA15 PEBP1 PFDN2 PFDN5 PFN1 PGAM1 PGLS PHACTR1 PHB1 PHB2 PIM3 PKIB PKM PLAAT3 PLAC8 PLAUR PLD3 PLD4 PLEK PLEKHB2 PLEKHO1 PLIN2 PLP2 PLSCR1 PLXDC2 PMAIP1 PNISR PNRC1 POGLUT1 POLR1D POLR2E POLR2L PPA1 PPIB PPIF PPM1G PPM1K PPP1CB PPP1CC PPP1R14B PPP1R15A PPP1R18 PPP1R2 PPT1 PRCP PRDX1 PRDX2 PRDX3 PRDX6 PRELID1 PRKCB PRMT1 PRMT2 PRMT9 PRPF38B PRPF40A PRRC2C PSAP PSMA1 PSMA2 PSMA4 PSMA7 PSMB1 PSMB4 PSMB7 PSMB8 PSMB9 PSMD3 PSME1 PSME2 PSMG2 PTCRA PTGDS PTGES2 PTGES3 PTMA PTMS PTP4A2 PTPN1 PTPN2 PTPN6 PTPRC PTPRE PTRHD1 PTTG1IP PYCARD PYURF QKI RAB10 RAB11A RAB11FIP1 RAB13 RAB1A RAB21 RAB29 RAB31 RAB32 RAB7A RAB8A RAB8B RAB9A RAC1 RAC2 RACK1 RALA RALY RANBP2 RAP1B RAP2B RASSF2 RASSF4 RBBP4 RBCK1 RBM25 RBM3 RBM39 RBM47 RBM8A RBMX RBPJ RDX REL RELB REPIN1 RFTN1 RGCC RGS1 RGS10 RGS13 RGS19 RGS2 RHEX RHOA RHOB RHOC RHOF RHOG RHOH RILPL2 RIPOR2 RNASE1 RNASE6 RNASET2 RNF13 RNF144B RNF149 RNF213 RNH1 ROCK1 ROMO1 RPN1 RRBP1 RSF1 RSL1D1 RSL24D1 RSRC2 RSRP1 RTF1 RTRAF RUBCN RUNX2 RWDD1 S100A10 S100A11 S100A4 S100A6 S100A8 S100A9 SAMHD1 SAMSN1 SAP18 SARAF SAT1 SCAF11 SCGB2A2 SCT SDCBP SDF2L1 SEC11A SEC13 SEC61B SEC61G SEL1L3 SELENOH SELENOK SELENOS SELL SELPLG SERBP1 SERF2 SERP1 SERPINA1 SERPINB1 SERPINB6 SERPINB9 SERPINF1 SET SF3B1 SF3B6 SFPQ SFT2D1 SFT2D2 SGK1 SH3BGRL SH3BGRL3 SH3KBP1 SHTN1 SINHCAF SKIL SKP1 SLAMF7 SLC11A1 SLC15A4 SLC16A3 SLC18A2 SLC20A1 SLC25A3 SLC25A37 SLC25A5 SLC25A6 SLC2A3 SLC38A1 SLC7A11 SLC7A5 SLIRP SMAP2 SMCHD1 SMCO4 SMDT1 SMIM14 SMIM26 SMIM3 SMPD3 SMS SNAP23 SNRPB SNRPB2 SNRPD2 SNRPD3 SNRPE SNRPF SNU13 SNX10 SNX3 SOCS1 SOCS3 SOD2 SON SOX4 SP110 SPCS1 SPCS2 SPG21 SPI1 SPIB SPINT2 SPN SPP1 SPPL2A SQSTM1 SRGN SRI SRP14 SRP19 SRP9 SRRM1 SRSF2 SRSF3 SRSF5 SRSF6 SRSF7 SRSF9 SSBP1 SSR1 SSR2 SSR3 SSR4 ST13 ST3GAL5 STAT1 STK17B STK4 STMN1 STMP1 STXBP2 SUB1 SUMO2 SUPT4H1 SWAP70 SYAP1 SYF2 SYNGR2 TAF10 TAGLN2 TANK TAOK3 TAP1 TAPBP TBC1D4 TBCB TCF4 TCL1A TERF2IP TES TGFBI THBS1 THRAP3 TIMM10 TIMM13 TIMM8B TIMP1 TIMP2 TKT TLE5 TMA7 TMBIM6 TMED2 TMED9 TMEM123 TMEM147 TMEM14C TMEM167A TMEM176A TMEM176B TMEM230 TMEM256 TMEM258 TMEM50B TMSB10 TMSB4X TMX1 TNFAIP2 TNFAIP3 TNFAIP8 TNFRSF14 TNFRSF1B TNFSF13B TNIP1 TNIP2 TNRC6B TOMM20 TOMM22 TOMM7 TPM2 TPM3 TPMT TPP1 TPSAB1 TPSB2 TPT1 TRA2A TRA2B TRABD TRADD TRAF1 TRAF4 TRAFD1 TRAM1 TREM2 TRIM22 TRMT112 TSC22D3 TSPAN13 TSPO TSPYL2 TUBA1A TUBA1B TUBA1C TUBB TUBB4B TUBB6 TUFM TWF2 TXN TXNDC17 TXNIP TXNL1 TYMP TYROBP U2SURP UBA52 UBB UBC UBE2A UBE2B UBE2D2 UBE2E2 UBE2F UBE2I UBE2J1 UBE2K UBE2N UBXN1 UCP2 UFC1 UGCG UNC93B1 UPF2 UPP1 UQCR10 UQCR11 UQCRB UQCRFS1 UQCRQ USF2 UVRAG UXT VAMP5 VAMP8 VASP VCAN VDAC2 VDAC3 VEGFA VIM VKORC1 VMP1 VOPP1 VPS28 VSIR VWA5A WARS1 WDFY4 WDR1 WDR33 WSB1 WTAP XBP1 XRCC6 YME1L1 YPEL5 YWHAG YWHAH YWHAQ YWHAZ ZBTB10 ZC3HAV1 ZEB2 ZFAND5 ZFAND6 ZFP36 ZFP36L1 ZFP36L2 ZNF207 ZNF331 ZNF706 ZYX
Column: Table1.xlsx-Table_S4-Unnamed_7

Genes (384): ACTB ACTG1 AKAP9 ALG5 ANAPC16 ANKRD28 ARF1 ARF4 ARHGDIB ARL6IP4 ARLN ARPC2 ARPC3 ATF4 ATP5F1A ATP5F1B ATP5F1D ATP5F1E ATP5IF1 ATP5MC1 ATP5MC2 ATP5MC3 ATP5ME ATP5MF ATP5MG ATP5MJ ATP5MK ATP5PF ATP6V0B ATP6V0E1 ATP6V1G1 AURKAIP1 B2M BANK1 BASP1 BIRC3 BST2 BTF3 BTG1 C12orf57 C19orf53 CALM1 CALM2 CALML5 CALR CCNI CD27 CD37 CD38 CD44 CD48 CD52 CD53 CD55 CD63 CD69 CD74 CD79A CD79B CD83 CDC42 CEMIP2 CFL1 CFLAR CIB1 CIRBP CLEC12A CLIC1 COMMD6 COPS9 CORO1A COTL1 COX17 COX4I1 COX5B COX6A1 COX6B1 COX6C COX7A2 COX7B COX7C COX8A COXFA4 CRELD2 CSTB CUTA CXCR4 CYCS DBI DDIT4 DDX17 DDX24 DDX3X DDX5 DDX51 DERL3 DNAJA1 DNAJB9 DNAJC1 DUSP1 DUSP11 DYNLL1 EDF1 EEF1A1 EEF1B2 EEF1D EEF2 EIF1 EIF1AX EIF2S2 EIF3E EIF3F EIF3K EIF4A2 EIF5 EIF5B ELOB EMP3 ERGIC3 ERH ERLEC1 EZR FAU FKBP11 FKBP2 FOSB FTH1 FTL FUS GADD45GIP1 GAPDH GNG5 GPX4 GSTP1 GTF3A GUK1 H2AZ1 H3-3A H3-3B HERPUD1 HINT1 HLA-A HLA-B HLA-DMA HLA-DPA1 HLA-DPB1 HLA-DQA1 HLA-DQB1 HLA-DRA HLA-DRB1 HLA-DRB5 HLA-E HM13 HMGB1 HMGN1 HMGN2 HNRNPA1 HNRNPA2B1 HNRNPC HNRNPDL HNRNPH1 HNRNPU HP HSP90AA1 HSP90AB1 HSP90B1 HSPA1A HSPA1B HSPA5 HSPA8 HSPB1 HSPE1 IER2 IFI16 IFI27 IFI6 IFITM2 IGLL5 ISCU ISG15 ISG20 ITGB1 ITM2B ITM2C JCHAIN JTB JUN JUNB JUND KDELR2 KLF2 KLF6 KRT10 KRTCAP2 LAPTM5 LGALS1 LIMD2 LMAN1 LMAN2 LSM5 LSM7 LTB LY96 MANF MEF2C MIF MORF4L1 MRPL51 MS4A1 MTDH MUCL1 MYDGF MYL12A MYL12B MYL6 MZB1 MZT2B N4BP2L2 NACA NAP1L1 NCF1 NDNF NDUFA1 NDUFA11 NDUFA3 NDUFB1 NDUFB10 NDUFB11 NDUFB2 NDUFB4 NDUFB7 NDUFC2 NDUFS5 NDUFS6 NFKBIA NOP10 NOP53 NPM1 NUCB2 NUCLEOLIN OAZ1 OST4 PABPC1 PARK7 PCBP1 PCBP2 PDIA4 PFDN5 PFN1 PIM2 PLPP5 PNISR PNRC1 POLR2L POMP PPIA PPIB PPP1R15A PRDM1 PRDX1 PRDX4 PRELID1 PRRC2C PSMA7 PSMB1 PSMB11 PSMB3 PSMB9 PSMD8 PSME2 PTGES3 PTMA PTPRC RABAC1 RAC2 RACK1 RAN RBM39 RBM8A RBX1 REL RHOA RHOH RNASET2 ROMO1 RPN1 RPN2 RRBP1 S100A11 S100A4 S100A6 SARAF SAT1 SCGB2A2 SDC1 SDF2L1 SEC11C SEC61G SEC62 SEL1L SELENOH SELENOK SELENOM SELENOS SELENOT SEM1 SERF2 SERP1 SET SF1 SF3B5 SH3BGRL3 SKP1 SLC25A5 SLC25A6 SMAP2 SMDT1 SMIM14 SNRPD2 SNRPG SNU13 SPCS2 SPCS3 SQSTM1 SRGN SRP14 SRPRB SRRM2 SRSF2 SRSF3 SRSF5 SRSF7 SRSF9 SSR2 SSR3 SSR4 STK17A STK4 SUB1 SUMO2 TCF25 TENT5C TMA7 TMED10 TMED2 TMED9 TMEM59 TMSB10 TMSB4X TNFRSF17 TOMM7 TPD52 TPI1 TPM3 TPT1 TRA2B TRIR TRMT112 TSC22D3 TXNDC15 TXNIP TYMP UBA52 UBB UBC UBE2D3 UBL5 UQCR11 UQCRB UQCRH UXT VPREB3 WDR83OS XBP1 YBX1 YBX3 YPEL5 YWHAB YWHAZ ZFP36 ZFP36L1 ZFP36L2 ZNF331 ZNF706
Column: Table1.xlsx-Table_S5-Table_S5_List_of_marker_genes_of_B_subpopulations

Genes (378): ACTB ACTG1 AKAP9 ALG5 ANAPC16 ANKRD28 ARF1 ARF4 ARHGDIB ARL6IP4 ARLN ARPC2 ARPC3 ATF4 ATP5F1A ATP5F1B ATP5F1D ATP5F1E ATP5IF1 ATP5MC1 ATP5MC2 ATP5MC3 ATP5ME ATP5MF ATP5MG ATP5MJ ATP5MK ATP5PF ATP6V0B ATP6V0E1 ATP6V1G1 AURKAIP1 B2M BANK1 BASP1 BIRC3 BST2 BTF3 BTG1 C12orf57 C19orf53 CALM1 CALM2 CALML5 CALR CCNI CD27 CD37 CD38 CD44 CD48 CD52 CD53 CD55 CD63 CD69 CD74 CD79A CD79B CD83 CDC42 CEMIP2 CFL1 CFLAR CIB1 CIRBP CLIC1 COMMD6 COPS9 CORO1A COTL1 COX17 COX4I1 COX5B COX6A1 COX6B1 COX6C COX7A2 COX7B COX7C COX8A COXFA4 CRELD2 CSTB CUTA CXCR4 CYCS DBI DDIT4 DDX17 DDX24 DDX3X DDX5 DERL3 DNAJA1 DNAJB9 DNAJC1 DUSP1 DYNLL1 EDF1 EEF1A1 EEF1B2 EEF1D EEF2 EIF1 EIF1AX EIF2S2 EIF3E EIF3F EIF3K EIF4A2 EIF5 EIF5B ELOB EMP3 ERGIC3 ERH ERLEC1 EZR FAU FKBP11 FKBP2 FOSB FTH1 FTL FUS GADD45GIP1 GAPDH GNG5 GPX4 GSTP1 GTF3A GUK1 H2AZ1 H3-3A H3-3B HERPUD1 HINT1 HLA-A HLA-B HLA-DMA HLA-DPA1 HLA-DPB1 HLA-DQA1 HLA-DQB1 HLA-DRA HLA-DRB1 HLA-DRB5 HLA-E HM13 HMGB1 HMGN1 HMGN2 HNRNPA1 HNRNPA2B1 HNRNPC HNRNPDL HNRNPH1 HNRNPU HSP90AA1 HSP90AB1 HSP90B1 HSPA1A HSPA1B HSPA5 HSPA8 HSPB1 HSPE1 IER2 IFI16 IFI27 IFI6 IFITM2 IGLL5 ISCU ISG15 ISG20 ITGB1 ITM2B ITM2C JCHAIN JTB JUN JUNB JUND KDELR2 KLF2 KLF6 KRT10 KRTCAP2 LAPTM5 LGALS1 LIMD2 LMAN1 LMAN2 LSM5 LSM7 LTB LY96 MANF MEF2C MIF MORF4L1 MRPL51 MS4A1 MTDH MUCL1 MYDGF MYL12A MYL12B MYL6 MZB1 MZT2B N4BP2L2 NACA NAP1L1 NCF1 NDUFA1 NDUFA11 NDUFA3 NDUFB1 NDUFB10 NDUFB11 NDUFB2 NDUFB4 NDUFB7 NDUFC2 NDUFS5 NDUFS6 NFKBIA NOP10 NOP53 NPM1 NUCB2 NUCLEOLIN OAZ1 OST4 PABPC1 PARK7 PCBP1 PCBP2 PDIA4 PFDN5 PFN1 PIM2 PLPP5 PNISR PNRC1 POLR2L POMP PPIA PPIB PPP1R15A PRDM1 PRDX1 PRDX4 PRELID1 PRRC2C PSMA7 PSMB1 PSMB3 PSMB9 PSMD8 PSME2 PTGES3 PTMA PTPRC RABAC1 RAC2 RACK1 RAN RBM39 RBM8A RBX1 REL RHOA RHOH RNASET2 ROMO1 RPN1 RPN2 RRBP1 S100A11 S100A4 S100A6 SARAF SAT1 SCGB2A2 SDC1 SDF2L1 SEC11C SEC61G SEC62 SEL1L SELENOH SELENOK SELENOM SELENOS SELENOT SEM1 SERF2 SERP1 SET SF1 SF3B5 SH3BGRL3 SKP1 SLC25A5 SLC25A6 SMAP2 SMDT1 SMIM14 SNRPD2 SNRPG SNU13 SPCS2 SPCS3 SQSTM1 SRGN SRP14 SRPRB SRRM2 SRSF2 SRSF3 SRSF5 SRSF7 SRSF9 SSR2 SSR3 SSR4 STK17A STK4 SUB1 SUMO2 TCF25 TENT5C TMA7 TMED10 TMED2 TMED9 TMEM59 TMSB10 TMSB4X TNFRSF17 TOMM7 TPD52 TPI1 TPM3 TPT1 TRA2B TRIR TRMT112 TSC22D3 TXNDC15 TXNIP TYMP UBA52 UBB UBC UBE2D3 UBL5 UQCR11 UQCRB UQCRH UXT VPREB3 WDR83OS XBP1 YBX1 YBX3 YPEL5 YWHAB YWHAZ ZFP36 ZFP36L1 ZFP36L2 ZNF331 ZNF706
Column: Table1.xlsx-Table_S5-Unnamed_7

Genes (843): A2M ABL2 ACAP1 ACKR1 ACP5 ACSL4 ACTA2 ACTB ACTG2 ACTN1 ACTR3 ADAM12 ADAMTS1 ADAMTS9 ADGRF5 ADGRL4 ADIRF AEBP1 AHNAK AIF1 AKAP12 ALDH2 ALG5 ALOX5 ALOX5AP ANKRD28 ANO1 ANP32B ANP32E ANTXR1 ANXA1 AOPEP AP1S2 APLNR APOBEC3G APOC1 APOD APOE AQP1 AREG ARHGAP29 ARHGDIB ARID5B ARL4A ARL4C ARPC1B ARPC2 ASPN B2M BANK1 BASP1 BATF BATF3 BCL11A BCL2A1 BGN BHLHE41 BIRC3 BTG1 C11orf96 C12orf75 C1QA C1QB C1QC C1QTNF1 C1QTNF3 C1R C1S C1orf162 C1orf54 C3 CA12 CALCRL CALD1 CALM1 CALM3 CALML3 CAPG CARD16 CAV1 CAV2 CAVIN1 CAVIN3 CC2D1A CCDC50 CCDC80 CCDC85B CCDC88A CCL19 CCL2 CCL22 CCL3 CCL3L1 CCL4 CCL4L2 CCL5 CCN1 CCN2 CCN5 CCR7 CD14 CD1C CD1E CD2 CD247 CD27 CD34 CD37 CD38 CD3D CD3E CD3G CD4 CD40 CD44 CD48 CD52 CD53 CD55 CD59 CD68 CD69 CD7 CD74 CD79A CD79B CD81 CD83 CD8A CD93 CD99 CDH11 CDH5 CEBPB CEBPD CELF2 CEMIP2 CFD CFH CFLAR CHI3L1 CIRBP CKLF CLDN11 CLDN5 CLEC10A CLEC14A CLEC2B CLEC2D CLEC7A CLEC9A CLIC3 CLIC6 CLN8 CLU CMC1 CNN1 CNN2 COL10A1 COL11A1 COL12A1 COL14A1 COL15A1 COL17A1 COL18A1 COL1A1 COL1A2 COL3A1 COL4A1 COL4A2 COL5A1 COL5A2 COL6A1 COL6A2 COL6A3 COL8A1 COMP CORO1A COTL1 COX4I2 COX7A1 COXFA4L2 COXFA4L3 CPA3 CPE CPNE3 CPVL CRELD2 CREM CRIM1 CRIP2 CRISPLD2 CRYAB CSF2RA CSRP1 CSRP2 CST3 CST7 CTHRC1 CTLA4 CTNNB1 CTSB CTSC CTSD CTSH CTSK CTSL CTSS CTSW CTSZ CXCL10 CXCL12 CXCL13 CXCL14 CXCL2 CXCL3 CXCL8 CXCL9 CXCR3 CXCR4 CYB561A3 CYBA CYBB CYP1B1 CYRIB CYTIP DAB2 DAPP1 DCN DERL3 DIPK2B DKK3 DNAJA1 DNAJB1 DNAJB9 DNASE1L3 DPT DPYSL2 DPYSL3 DST DSTN DUSP1 DUSP2 DUSP4 DUSP5 EBF1 EBI3 ECRG4 ECSCR EDNRA EEF1B2 EFEMP1 EFHD2 EFNB2 EGFL7 EGR1 ELK3 ELN EMCN EMILIN1 EMP1 EMP3 ENG EPAS1 EPS8 EPSTI1 EREG ERLEC1 ERN1 ESAM ETS1 ETS2 EVL FABP4 FABP5 FAP FASN FBLN1 FBLN2 FBN1 FBXO2 FBXO32 FCER1A FCER1G FCGR2A FCGR3A FCGRT FCN1 FCRL5 FGF7 FGL2 FHL2 FILIP1L FKBP11 FKBP1A FKBP2 FKBP5 FLNA FLT1 FN1 FNBP1 FOS FOSB FOXP1 FPR3 FRZB FSCN1 FSTL1 FTH1 FTL FUT7 FXYD1 FXYD5 FYB1 G0S2 GABARAPL2 GADD45B GAPT GAS1 GAS6 GATA2 GBP1 GEM GIMAP7 GJA1 GJA4 GJC1 GLRX GMFG GNAI2 GNG11 GNLY GPNMB GPR183 GPR65 GPSM3 GRAMD2B GRN GRP GSN GSTP1 GYPC GZMA GZMB GZMK H2AZ1 H4C3 HCFC1R1 HCLS1 HCST HDC HEG1 HERPUD1 HES4 HEXIM1 HIGD1B HLA-A HLA-B HLA-C HLA-DMA HLA-DMB HLA-DPA1 HLA-DPB1 HLA-DQA1 HLA-DQA2 HLA-DQB1 HLA-DRA HLA-DRB1 HLA-DRB5 HLA-E HMGB1 HMGB2 HMGN2 HMOX1 HOPX HPGD HPGDS HSP90B1 HSPA1B HSPG2 HSPH1 HTRA1 HTRA3 HYAL2 ICAM2 ID1 ID2 ID3 IDO1 IFI16 IFI27 IFI30 IFI44 IFI44L IFI6 IFIT3 IFITM2 IFITM3 IFNG IGF1 IGFBP3 IGFBP4 IGFBP6 IGFBP7 IGLL5 IGSF6 IL17B IL1B IL2RA IL2RB IL2RG IL32 IL33R IL3RA IL4I1 IL7R INHBA INSR INTS6 IRAG1 IRF1 IRF4 IRF7 IRF8 IRX2 ISG15 ISG20 ISLR ITGA1 ITGA2 ITGB1 ITGB2 ITGBL1 ITM2A ITM2B ITM2C JAG1 JAML JCHAIN JUN JUNB KANK2 KCTD12 KDM6B KDR KIT KLF2 KLRB1 KLRC1 KLRD1 KLRF1 KRT14 KRT17 KRT5 LAMA4 LAMB3 LAMC1 LAMP3 LAMP5 LAPTM5 LAT LAT2 LBH LCK LCP1 LGALS1 LGALS2 LGALS9 LGMN LHFPL6 LILRA4 LILRB4 LIMD2 LIPA LMO4 LMOD1 LOXL1 LPP LRP1 LSP1 LST1 LTB LTBP1 LTBP2 LTC4S LUM LY96 LYZ MAF MAFB MANF MAP1A MAP1B MAP3K20 MAP3K7CL MARCKS MARCKSL1 MCAM MEF2C MFAP2 MFAP4 MFAP5 MFGE8 MIA MKI67 MMP11 MMP14 MMP2 MMRN2 MNDA MPEG1 MRC2 MS4A1 MS4A2 MS4A6A MS4A7 MSN MSR1 MSRB3 MT1E MT1M MT1X MT2A MUC1 MX1 MX2 MXD1 MXRA5 MXRA8 MYDGF MYH11 MYH9 MYL6 MYL9 MYLK MYO1B MZB1 NAMPT NAP1L1 NBL1 NCF1 NCOR2 NET1 NFIB NFKB1 NFKBIA NHERF2 NKG7 NLRP3 NMB NNMT NOTCH3 NOTCH4 NPC2 NPDC1 NR2F1 NR2F2 NR3C1 NR4A1 NR4A2 NR4A3 NRP1 NTRK2 NUB1 NUSAP1 OAZ2 OGN OLFML2A OLR1 PALLD PALMD PAXX PCDH17 PCLAF PCNA PCOLCE PDGFA PDGFRA PDGFRB PDGFRL PDK4 PDLIM1 PDLIM2 PDLIM4 PECAM1 PFN1 PGF PHACTR1 PHLDA1 PI16 PIK3IP1 PIM2 PLA2G2A PLAC8 PLAC9 PLAU PLAUR PLD3 PLD4 PLEK PLEKHO1 PLIN2 PLN PLPP1 PLPP3 PLPP5 PLVAP PLXDC1 PMP22 PNRC1 PODN PODXL POSTN PPA1 PPIC PPM1K PPP1R12A PPP1R12B PPP1R14A PPP1R14B PPP2R5C PPT1 PRCP PRDM1 PRDX4 PRF1 PRKCB PRMT9 PRNP PRRX1 PRSS23 PSAP PSMB8 PSMB9 PSME2 PTCRA PTGDS PTN PTP4A3 PTPN7 PTPRB PTPRC PTPRE PTTG1 RAB31 RAB32 RAC2 RAMP2 RAMP3 RARRES2 RASD1 RASSF4 RBP7 RBPJ RCAN2 REL RERGL RGCC RGS1 RGS10 RGS13 RGS16 RGS2 RGS5 RHEX RHOH RNASE1 RNASE6 RNASET2 RND3 RNH1 RRM2 RUBCN RUNX1 RUNX2 S100A10 S100A12 S100A2 S100A4 S100A6 S100A8 S100A9 S1PR1 SAA1 SAMD9 SAMHD1 SAMSN1 SCPEP1 SCT SDC1 SDC2 SDCBP SDF2L1 SEC11C SEC61B SEL1L SEL1L3 SELENOK SELENOP SELENOS SELL SEMA3C SERPINA1 SERPINB1 SERPINB9 SERPINE2 SERPINF1 SERPING1 SERPINH1 SFRP1 SFRP2 SFRP4 SGK1 SH3BGRL3 SLA SLC11A1 SLC15A4 SLC18A2 SLC2A3 SLC7A5 SLIT3 SMAP2 SMPD3 SNCG SNX3 SOCS1 SOCS3 SOD2 SOD3 SORBS2 SOX18 SPARC SPARCL1 SPCS1 SPCS2 SPCS3 SPI1 SPIB SPOCK2 SPON2 SPP1 SPRY1 SPTBN1 SRGN SRPX SSR3 SSR4 STC2 STK17A STK17B STK4 STMN1 STOM STXBP2 SULF1 SYNM SYNPO2 SYT8 TAGLN TAP1 TBX2 TCEAL9 TCF4 TCL1A TENT5C TFPI TGFB1I1 TGFBI TGFBR2 THBS1 THBS2 THY1 TIGIT TIMP1 TIMP2 TIMP3 TINAGL1 TLE4 TMEM176A TMEM176B TMPO TMSB10 TMSB4X TNC TNFAIP2 TNFAIP3 TNFRSF17 TNFRSF18 TNFRSF1B TNFRSF4 TNFSF13B TNS1 TNXB TOP2A TP63 TPM1 TPM2 TPM3 TPPP3 TPSAB1 TPSB2 TREM2 TRIM22 TSC22D1 TSC22D3 TSHZ2 TUBA1B TUBB TXN TXNDC15 TXNIP TYMP TYMS TYROBP UACA UBE2C UBE2J1 UBE2S UCP2 UGCG VAMP5 VCAN VIM VMP1 VPREB3 VWA1 VWA5A VWF WDFY4 WFDC1 XAF1 XCL1 XCL2 YPEL5 YWHAH ZBTB20 ZC3HAV1 ZEB2 ZFAND5 ZFHX3 ZFP36 ZFP36L2 ZNF331
Column: Table1.xlsx-Table_S7-Unnamed_7

Genes (257): A2M ACTA2 ACTN1 ADAM12 ADIRF AEBP1 AHNAK ANTXR1 AP2S1 ARGLU1 ASPN ATP5MC2 AXL BCAM BGN C1QTNF1 C1QTNF3 C1S CALU CAV1 CAV2 CAVIN1 CAVIN3 CCDC80 CCN1 CCN2 CCN5 CD151 CD9 CD99 CDH11 CHCHD10 CHMP2A CHPF CIRBP CKAP4 CLEC11A CLIC4 CNN1 COL10A1 COL11A1 COL12A1 COL14A1 COL15A1 COL16A1 COL18A1 COL1A1 COL1A2 COL3A1 COL4A1 COL4A2 COL5A1 COL5A2 COL6A2 COL8A1 COMP COX14 COX7A1 CPE CRIM1 CRIP1 CRIP2 CRTAP CSRP1 CST3 CTHRC1 CTSB CTSK CXCL12 CYB5A CYBRD1 CYSTM1 DEK DPYSL3 EBF1 EDNRA EFEMP2 EHD2 EID1 EMILIN1 EPAS1 EPS8 FAP FBLN1 FBLN2 FBN1 FHL1 FIBIN FILIP1L FKBP10 FKBP9 FLNA FN1 FNDC1 FOS FOXP1 FRMD6 FRZB FXYD1 GADD45B GJA1 GJA4 HCFC1R1 HES1 HIGD1B HMGN3 HSPB1 HSPG2 HTRA1 HTRA3 ID3 IFI27L2 IGFBP4 IGFBP5 IGFBP7 ILK INHBA IRAG1 ISCU ISLR ITGA1 ITGB5 ITGBL1 JAG1 JUN JUNB KANK2 KIAA1217 LAMA4 LBH LDHB LGALS1 LHFPL6 LIMA1 LMOD1 LOX LOXL1 LRP1 LRRC15 LUM MAP1B MAP3K7CL MCAM MEF2C MFAP2 MFAP5 MMP11 MMP14 MMP2 MRC2 MSRB3 MXRA5 MXRA8 MYH11 MYH9 MYL9 MYO1B NBL1 NDUFA2 NDUFB10 NET1 NEXN NFIB NID1 NME3 NOTCH3 NTRK2 NUPR1 OLFML2A OLFML3 P4HB PALLD PAM PCOLCE PDGFA PDGFRB PDLIM1 PDLIM2 PDLIM7 PHLDA2 PHPT1 PKIG PLAC9 PLAU PLN PLS3 PLXDC1 PLXDC2 PMEPA1 PMP22 POLR2L POSTN PPDPF PPIC PPP1CB PPP1R14A PRSS23 PTK2 PTMS PXDN RAB31 RABAC1 RARRES2 RBPMS RCAN2 RERGL RGS16 RGS5 RHOB S100A4 SCGB2A2 SDC1 SELENOM SELENOW SEM1 SERPINF1 SERPING1 SERPINH1 SFRP2 SFRP4 SH3BGRL SLIT3 SMDT1 SNCG SOD3 SPARC SPARCL1 SSPN STOM SULF1 SULF2 SYNPO2 TAGLN TBX2 TCF4 TFPI TGFB1I1 THBS1 THBS2 THY1 TIMP2 TIMP3 TMED9 TNS1 TPM1 TPM2 TPPP3 TSC22D3 TSPAN4 UQCRQ VAMP5 VCAN VKORC1 WFDC1 ZBTB20 ZEB2 ZFHX3
Column: Table1.xlsx-Table_S10-Unnamed_1

Genes (9): C1S FN1 ISCU JUN NOTCH3 PLS3 TBX2 UQCRQ WFDC1
Column: Table1.xlsx-Table_S12-Table_S12_Coefficients_of_genes_in_the_MVPRS_signature

Paper: PMC12116347 (part 3 of 3)
